Paper: PMC11830627
Gene lists read by software from the paper's tables and supplementary files (Rummagene). Names were converted to human gene symbols, whatever the organism studied; row order is not kept.

Column: PHY2-13-e70249.nxml-TABLE_1-Primer
Genes (5): COL4A1, ACOX1, FN1, ACTA2, ACAA1
